Gene lists read by software from the paper's tables and supplementary files (Rummagene). Names were converted to human gene symbols, whatever the organism studied; row order is not kept.

Genes (5): GAPDH, PCNA, CDK2, MYC, BCL2
Column: 12935_2024_3493_MOESM2_ESM.docx-2-Name

Paper: PMC11443688
